Gene lists read by software from the paper's tables and supplementary files (Rummagene). Names were converted to human gene symbols, whatever the organism studied; row order is not kept.

Genes (6): CD3G, CD3E, CD3D, CD247, CD28, CD2
Column: 12943_2025_2342_MOESM2_ESM.xlsx-Supplementary_Table_2-Unnamed_3

Genes (10): CD83, ITGAX, LYZ, CD14, ITGAM, CD163, CD68, CSF1R, FCGR3A, CD33
Column: 12943_2025_2342_MOESM2_ESM.xlsx-Supplementary_Table_2-Unnamed_4

Genes (11): PECAM1, CDH5, CLEC14A, BMX, PTPRB, SELE, EMCN, CD93, ECE1, MCAM, VWF
Column: 12943_2025_2342_MOESM2_ESM.xlsx-Supplementary_Table_2-Unnamed_5

Genes (10): EPCAM, KRT14, CD24, MUC1, KRT7, KRT17, CLDN3, CLDN1, CDH1, CLDN4
Column: 12943_2025_2342_MOESM2_ESM.xlsx-Supplementary_Table_2-Unnamed_6

Genes (27): CERS4, SORBS2, TCEA3, BFSP1, BAMBI, BPHL, CNFN, RGS10, RAC3, CNIH2, PAK6, NIPSNAP1, KCNN4, SAA1, CD82, KRCC1, EFHD1, LTBP3, CRACR2B, GSN, IMPA2, COMT, MLEC, CAP2, PRDX3, LHPP, DBNDD1
Column: 12943_2025_2342_MOESM2_ESM.xlsx-Supplementary_Table_5-Unnamed_5

Genes (190): ENAH, FAM171A1, ADGRE2, PFKFB3, RALGDS, WDPCP, SOST, NMT1, DENND4C, APLP1, EFCAB13, CDKL4, EIF4A2, SLC7A7, RPA2, KLF17, CMPK1, C6orf52, KDM6A, C19orf84, MRNIP, ACSBG1, SFN, CAPN1, TRAF3IP2, NPR2, SLC43A2, CACTIN, IFIT1B, CYLD, MALT1, CD70, CEMIP, LPIN3, DPF2, ARSA, NFAM1, ADAMTS2, MCTS1, LIF, MORN1, NFATC1, MPHOSPH9, KRABD2, AKNA, PHLDB2, NBPF10, HOXB5, ATG16L1, SLC34A1, MYBL1, FNBP1, ZBTB20, C20orf203, SAP25, ETFBKMT, MPHOSPH10, SIRPB1, STK10, ZCWPW1, MTHFD2L, CCDC15, GPRC5B, CDYL, GTF3C6, ARHGEF7, H1-6, PPIA, SNX8, BOC, RNF43, RHPN1, ORAI1, RABGEF1, SLC25A35, BRD7, SRSF3, JMJD6, CHSY1, METTL15, RASA3, MRPL16, MRPL17, LSM6, LSM5, PLEC, SMARCD2, GOLGA2, ZSCAN21, TTC23L, KHDRBS3, LINGO3, WDR74, PRKRIP1, LEPR, EDN1, YIPF2, ZZZ3, FFAR1, ROR1, ATF4, AP3M2, TOGARAM2, CCT4, COL6A2, ARHGAP12, ALG3, CD44, PLXDC1, CCDC197, FGF1, FZD7, TMEM250, DHRS3, M1AP, NIPAL2, CPQ, BANP, FTL, XXYLT1, TIMM10, CYSRT1, OSR2, BPHL, PDRG1, NKIRAS2, FAM107A, ARL4C, CCDC71L, BAIAP2L2, PIP5KL1, IDO2, PLPP5, TRAF1, ADAMTS6, LRRC2, KMT2A, GATAD2B, ATAD2, IGF2, IL4R, ZNF414, SPATA31E1, TRPM5, AHDC1, DCTN6, GLIS3, ADAM12, SPESP1, YBEY, ATP6V1C1, TAF8, SDHC, LOXL2, FGGY, EPC1, MPC2, TTLL1, SH3RF2, INTS7, PFKFB4, HSF2BP, SPG21, DLG1, C2CD3, PSG5, FOXN2, DAPK1, NRG1, FMNL3, TSEN2, RNF24, CALD1, CYP27A1, MTCL1, GRPEL1, AIG1, ZFYVE28, MRPS6, LRRC32, SUB1, ANKRD16, EPOP, MYO1D, BEST1, SLC26A6, RGS2, DAP, PUM3, QTRT1
Column: 12943_2025_2342_MOESM2_ESM.xlsx-Supplementary_Table_6-Unnamed_4

Genes (61): CYREN, CLIP4, RIPK1, IFT46, CNTRL, LPGAT1, LETM2, POP7, EYA3, ARID1A, DMC1, SCYL1, PSMG4, BRD9, MYLK4, H2AZ2, SLC26A6, CRTC2, CPNE5, DHX58, CCM2L, STON1-GTF2A1L, PPARG, RASA4, BCDIN3D, CCL20, EXOSC4, UBTD2, VPS13D, TRIM2, TMEM14C, VDAC3, AJUBA, LDLR, DNMT3B, TIPRL, MORN3, LRFN3, PSMD2, SLC44A2, MBLAC1, SRP9, PATL1, GPR108, PLPP6, RBM17, YPEL4, IFI6, PTGER1, RNF4, RFX3, RGS1, WHRN, RGS14, PRXL2B, PSG9, PITPNM2, IL6, OSBP2, PPP1R2, TBC1D14
Column: 12943_2025_2342_MOESM2_ESM.xlsx-Supplementary_Table_6-Unnamed_5

Genes (18): CDKN1A, PILRB, DBN1, SMARCA4, CDH24, SLC3A2, ZMIZ2, WRNIP1, RNF215, FGFR1, STX3, COPS5, SYCP2L, PIGV, SLC34A3, JTB, ZNF575, SERPINB9
Column: 12943_2025_2342_MOESM2_ESM.xlsx-Supplementary_Table_6-Unnamed_6

Genes (285): GRK5, SSC5D, CPT2, HIPK3, NUTF2, SFT2D2, CMKLR1, ZBTB17, BCL11B, TMC4, NCS1, RUNX3, ANGPT2, KDR, CSNK1G2, GSDMC, NPAS2, MX1, SEMA4D, PDCD1LG2, SNAI2, SOX9, GRAMD1A, STMN2, CILK1, SIRPB1, TPM2, BEX3, PPP2R1B, ABHD5, PTPRM, E2F3, SMCHD1, MBOAT1, CEBPG, IMPA2, LPP, CRISPLD2, MYO6, FRMD1, IL16, HDAC1, SIM1, MRPL18, SYCP2L, GLIPR2, FMNL2, NEURL3, PRMT2IP, CUTA, MSRB3, ANP32E, PPP1R3B, SF3B4, ACAA2, SRGN, RUVBL2, DERL3, FNIP2, IRX6, TP53BP2, ELF4, USP13, GTPBP2, PDGFRA, STAT1, ALKBH5, SPAG7, NAMPT, NPR3, CEBPD, ARID5A, SLC15A4, PTP4A3, SBF1, NKX1-2, HCST, SMAP2, ST3GAL1, DCBLD2, YJU2B, TMEM9, TPI1, TMEM190, USP9X, RFX1, IL10RA, SMG6, DNAJB4, SPRY2, MAFG, CTSE, IGF2BP1, ETV6, GPSM1, PLEKHG4B, AGPAT4, ADAM17, SEPTIN4, IRF7, LRP8, PLEKHO1, SOX11, LANCL2, HNRNPH1, NOL4L, ITGB1BP1, SLC6A2, MTHFD1L, DPF3, CETP, RBPJ, DENND2A, GFPT2, MAP2K7, HMGN4, DAPK2, BCL2L14, IFITM1, BIVM-ERCC5, SUCLG2, FGFR1, NOTCH4, HAPLN3, PCMTD1, HNRNPH3, PAX8, CNDP2, FAM78A, PCNX1, TMEM278, ST3GAL4, USP1, ZIC1, TMEM238, XYLT1, SIX3, PCNX3, GPR183, LIPG, MID1IP1, ARHGEF1, WNT6, BRD3, LIMCH1, PLEKHM2, CHRDL2, VAX2, PCBP3, RASSF1, SINHCAF, RELT, SYNM, PNRC1, OARD1, FOXC1, SIM2, GLYCTK, CSNK2B, ADAMTS16, PHETA2, FANCG, ATP2B2, CLN8, ZC3H18, ANXA5, C8orf58, STK17B, TUBA4A, YY1AP1, TMEM200B, ARHGAP17, GABARAP, FAM9C, KLF2, DDR2, PLCG2, SORBS2, GPBP1, TANC1, EIF3B, ZNF423, GALM, DAB2, DIPK2A, TUBA1A, ELAVL1, UNC5CL, PMF1-BGLAP, PCDH7, RFC2, CELF2, INAFM1, PHKG1, AARD, TRIO, MADCAM1, FAM20C, SHH, ADAMTS12, TBX18, FHAD1, BCL11A, KATNIP, TRIM69, EDIL3, MRPS18B, NFKB2, FZD1, ZFP57, NPY4R, COPG1, GPC1, MSN, CLCN6, CDKN2C, BARX2, ATP6V1A, NUPR1, HS6ST1, KCNS2, OPLAH, NIPBL, TMEM139, DLC1, MDH2, ZNF683, NARF, HSPE1-MOB4, ETV3, FNDC1, ITGA11, PLXDC2, SLC17A5, CLK1, DDX6, TMEM69, ARHGEF16, METTL4, IL34, ALDH1A3, LMNB1, POPDC2, CDH11, CACYBP, MEIS2, ADGRL2, ACIN1, ARPC1B, HAUS7, ZNHIT1, STAM, ROCK2, NGF, THBS2, VASH1, CAMK2D, LRBA, HNRNPK, HIVEP3, SOX12, GLIS3, TENT5A, LUC7L2, PSTPIP1, TWIST1, GAA, PCID2, PFKL, CHST11, ENPP2, FBXO24, SGMS1, PIP5K1C, SGTA, BCL2L11, PRP4K, KDM4C, CDC7, ALX4, AMN1, AKAP8, PKNOX1, EN1, PDE4D
Column: 12943_2025_2342_MOESM2_ESM.xlsx-Supplementary_Table_6-Unnamed_10

Genes (500): ACAA2, TOGARAM2, NUPR1, GPR3, CDK5R1, ROCK2, FOXN2, HIPK3, PCNX1, TTLL4, GLYCTK, IMPA2, TWIST1, TNFRSF1B, LMNB1, PLXDC2, E2F3, LRCH4, FGFR1, CXCL1, MDH2, WNT10A, OPLAH, MRPL23, PCDH7, MSRB3, EFHD2, ASB2, CREB3, PRSS2, FOXC1, ADAM12, IGFN1, ATP5PO, LEPROTL1, PBX2, PDCD1LG2, IL17C, PTCH1, ADCY7, MSC, TBC1D14, MAP2K7, STK17B, TRIO, SOX12, SH3RF2, BCL2L11, SYNM, MFGE8, BEX3, RELT, STK32C, FNDC1, TM7SF2, STMN2, LPP, TASOR2, NPR3, GPC1, IFITM1, DDX6, SERPINB6, GLIPR2, GLI4, SMDT1, RFX1, ACIN1, AZIN1, USP9X, ARNT2, MBOAT1, NMT2, PURA, NOD2, LHPP, CHRDL2, AGPAT4, PLEKHM2, STAT1, ICE1, TRIB2, LOXL2, ADAMTS2, NUDT1, MYO6, NAGK, TENT5A, PRELID1, RFX3, CEBPG, PCBP3, AMD1, ARHGAP23, TPGS1, BOC, YJU2B, SUCLG2, UCN2, FAM107A, LBR, PSTPIP1, GPBP1, TANC1, TPI1, IL10RA, KCTD7, ATP2B2, ACSBG1, MTHFR, H1-2, FMNL1, ARPC1B, GALM, NLRC5, RHEX, NEK2, MAD1L1, STK10, GATA6, OGDH, CAMK2D, TRA2B, SENP3, LUC7L2, COL6A2, CXCR4, TSC22D4, POGLUT2, ECI2, CACYBP, TM4SF19, SLC44A2, PHLDB2, SFT2D2, CLN8, SBF1, EEF1A1, H1-10, SF3B4, CBS, CRYAB, CCND3, ZIC4, ZBTB20, ZKSCAN1, IL16, ALX4, RBPJ, CILK1, WNK2, SARDH, GSDMC, ORAI2, IL34, SUB1, GPR20, DERL3, BCL11A, SOX11, XXYLT1, TUBA1C, TBX18, UBE2L6, HNRNPM, NCS1, USP1, NFKBID, DLC1, PLEKHO2, SLC6A2, IRF7, ANXA5, ALKBH5, BCL2L14, NEURL3, PBX1, SLC1A7, TRIM2, OARD1, MAD2L1BP, TAP1, VASH1, LCP2, IDO1, PAX8, MX1, DNAJC7, C6orf47, BID, BGLAP, CHSY1, CRISPLD2, ZNF827, RHBDF2, NFKB2, CACNA1C, MARCKSL1, ENPP2, CTSL, PANK2, ZBTB17, XPO1, SOX9, PDE4D, ADAMTS4, ZMIZ2, GFPT2, GPBP1L1, METTL4, CUL4B, MEOX1, HIVEP2, PCID2, CORO2B, ADHFE1, TMEM14B, IGF2BP1, RTP3, SYNGAP1, SIRPD, ADGRL2, PSG5, THBS2, LANCL2, PIGV, EDN2, LIPG, PDE1C, CNBP, RBM15, SIX3, GGA3, PPP1R3B, KIF25, ZEB2, ARHGAP17, TP53BP2, FAM78A, NGF, MSH5, MTHFD1L, TM4SF20, PYCR3, DCLK2, GTF3C5, ALDH1A3, VWA1, FGF1, KCTD20, SPRY2, SORBS2, SYNE3, SOS1, FLI1, TNFAIP3, LSR, RAI14, FAAP20, BRD3, UBAC1, DAB2, RGS1, UNC5CL, SLC43A2, SRGN, HS6ST1, NAA50, ARHGEF1, CYBC1, ST3GAL1, BBLN, LENG1, RPL28, FADS3, ANP32E, SMG6, CDKN2C, KLF2, HNRNPH1, DAP, PLEKHG4B, KMT2A, VCP, ADAMTS12, POP1, CWC27, TREX1, FOXS1, KDM4C, LRP8, ST3GAL4, OSM, C8orf58, ARL6IP4, PILRB, ELAVL1, FZD1, PLCG2, ARID5A, ANKRD10, LSM1, YIPF2, PPP1R10, AP2M1, GFAP, DNAJB13, PLOD3, ENG, AKNA, CELF2, STK3, SIPA1, DAPK2, CRYAA, CLIP2, CRYBG2, DENND2A, PLIN2, PDZK1IP1, SHH, STAM, AARD, PHF23, APIP, IFIT2, SIM1, GPR183, IL15RA, PLEKHJ1, ZNF423, DAPK1, INPP5D, KDM2B, CHST11, PRMT2IP, HSPD1, SGMS1, FNIP2, CLK1, NPAS2, PLEKHA4, SMARCA2, MSN, ADAM17, DCBLD2, TMEM179B, NFATC1, STK16, MTCL1, SLC6A9, LIMD2, PLEKHO1, TPP1, CDC42EP2, FADS1, MELTF, TPM2, CCDC9, HMGN4, BARX2, GPR88, SPP2, TSPAN32, SSC5D, BGN, PNRC1, SNAI2, MPZL1, LRRC32, SDC2, MXD4, CEBPD, ITGB3, ETFB, FNBP1, TMEM139, KCNS2, CBX7, JAK1, MGAT3, TCP1, PRP4K, PRPF40B, FUBP1, IRS1, MEIS2, FBXO31, NOL4L, ARHGEF16, STX1A, PFKL, BCL11B, MOG, SIM2, LIMCH1, ALPK2, NUTF2, COL6A1, PIP5K1C, PTPRM, ELF4, GAA, ZHX1, ITGA11, ITGB1BP1, NRG1, ROBO4, TIMP4, SLC27A3, TMEM200B, RASSF1, FMNL2, PLCG1, NAMPT, CIMAP1B, MAP3K11, CALD1, B2M, MFSD12, POPDC2, EIF3B, IQCK, AKAP8, RGMA, MID1IP1, DAD1, PGM1, MAFG, RUNX3, FZD7, CSF2, GRAMD1A, SPAG7, DDR2, PCMTD1, GCNT2, DPF3, CD70, USP24, VAX2, AMN1, DPP7, ARID1A, MTMR4, SMAP2, TRAF1, PHKG1, CMKLR1, SLC12A7, ZZZ3, SIRPG, REV3L, ANK1, TMEM170B, FTL, CNDP2, KDM6A, DAP3, RMI1, PUF60, PDGFRA, PPP2R1B, CSNK1G2, NIPBL, EIF3H, GRK5, DIPK2A, KDR, PLXDC1, SLC43A3, CARD9, IRX6, ANTXRL, IL11, HNRNPH3, FAM20C, FAM9C, IL6, THEMIS2, PPARG, XYLT1, ETV3, EN1, OTULINL, ANGPT2, SEMA4D, EDIL3, THOP1, SLC15A4, SOX10, RASA3, USP13, LBX2, ABHD5, GLIS3, GSG1L, UVRAG, ARHGAP12, CDH11
Column: 12943_2025_2342_MOESM2_ESM.xlsx-Supplementary_Table_6-Unnamed_20

Genes (1278): RGS1, C3, NFKBIA, EDNRB, RPL7A, TGFBI, SLIT3, ICAM1, IFI27, WSB1, FBXO32, CCL5, RPL34, SPAG9, GLUL, EEF1A1, IFI6, SNAI1, ACP5, OAS1, JMJD1C, GEM, SYNE1, ZFP36L2, DNAJB4, CACYBP, SFRP4, SIRT1, FRMD4A, KLF4, TUBB4B, ZC3HAV1, SPON2, COX4I2, MT-ND5, PGF, ARPC1B, ISG20, HSPD1, HSPB1, HAS2, IGFBP6, ARSG, RGMA, GJB2, COL11A1, RPL21, DKK3, RPS27, SLC7A2, CXCL1, RPL5, USP53, MATN3, CYB5D1, SLC5A3, CA12, PPDPF, HLA-C, CCN2, SPRY2, MIF, NFIB, EDN1, CDKN1C, GPX4, H2AC25, OSR2, FBLN5, FAM20A, AQP1, PFKFB3, KLF6, MRPL18, MAP3K7CL, UQCRB, ITM2B, PTN, SELENOP, TNXB, SLC3A2, KRT19, RPS4X, CAT, RPL8, CALML5, CSRP2, IRF2BP2, DSTN, HGF, CCN5, NR2F2, EEF1B2, DST, MEF2C, FAH, IL32, KHDRBS3, CDC42EP3, PLN, EGLN3, KRT17, PGK1, RPL36, TMX4, GAS1, ABCA6, TRAF1, TNFRSF12A, TCIM, EIF1AX, RPL32, CIRBP, TWIST1, MYL6, DYNLL1, CXCL9, SGK1, ETS1, CAVIN3, GALNT1, FOSB, HMGA1, RPL13A, ANPEP, GCLM, RBMX, RPL31, PDGFRL, UAP1, PDIA3, HLA-A, AMD1, ENC1, TMEM176B, DCLK1, CST3, LGALS3, PPIC, LIMA1, CALR, RPS15A, SELENOK, JAM2, ADM, VCAM1, KCNMB1, CD2, RELN, EIF4A3, VAMP2, SUB1, AKR1B1, SUGCT, COL12A1, CXCL11, PCOLCE, CD81, LY6E, PTX3, AKR1C2, DBI, SCG5, S100A4, CMSS1, EFEMP1, SELENOW, SLC38A2, CKB, RPL3, ITGA2, FAP, SLC6A6, ABCA8, TSC22D3, SOX9, ADAMTS4, H3-3B, CD248, ADAMTS5, IER5L, MYL12A, GPC3, SSTR2, MEST, RIN2, HES4, NR4A1, TCP1, SERTAD1, SNCG, S100A13, ZFAND5, GCNA, MYLIP, STMN1, TMEM176A, HLA-B, DUSP4, NOTCH3, APOE, MAT2A, KDM6B, HSPA8, RPL38, PFDN2, VEGFA, CD69, C5orf46, CHIC2, PMP22, ITM2A, CERCAM, CD82, PDGFD, NTM, SPOCK1, COXFA4L2, TNFAIP8, TM4SF1, TUBA1A, FGF7, RPL27, NIFK, CLIC1, GRINA, MT-ND1, PTGDS, PDLIM3, NTRK2, LMCD1, CTSL, MID1IP1, PLAU, TUBA1C, FCGRT, CXCR4, ARL4C, BTG2, PTTG1, TMEM119, CHORDC1, PPP1R15A, RSPO3, CSTB, OAF, ECEL1, CAPN6, MYOC, HMGN2, IER2, H2BC21, FOS, KCNJ8, TAGLN, PTTG1IP, MDK, ATP1A1, HBB, HLA-DRB1, ADH1C, CXCL5, SRSF5, NOVA1, WWTR1, APELA, ZFP36L1, ZNF106, PDGFRB, BAG3, RPL37A, GADD45B, TACC1, RARRES1, FOSL1, EID1, RPL9, GGCT, NINJ1, LTBP4, MRC2, CDH6, RPS24, UBL3, POLR2J3, DLK1, LRRFIP1, MT-ND3, CNN3, PLPP4, FIBIN, FCER1G, ALDOA, PLAUR, HNRNPA1, PAPPA, FRZB, TUBB2A, EIF2S2, MFAP2, FADS1, THY1, RHOB, FBLN2, CEMIP, TAP1, OLFML2B, CXCL12, PID1, HILPDA, LPL, CCL3, CHD1, ING2, PTMA, SERPINE1, C1R, HERPUD1, BTF3, SLIRP, CXCL14, IDH2, RPL11, LHFPL2, IFIT3, PRDX1, RPS13, TUBB2B, MAP1A, PGAM1, ATP5F1E, UBE2S, A2M, ODC1, MT2A, CD34, IFRD1, RGS5, ARC, CPXM1, CALM2, RCSD1, MAP1LC3B, TCF7L2, KLF9, SRGN, GNG11, F2R, MAFB, PHLDB2, MYH11, LOX, POU2AF2, CDKN1A, ACSL4, LOXL2, EDIL3, RPL19, SAP18, MT-CO1, SRPX, WTAP, ID4, SRSF2, PEG10, HPSE2, CSF1, SMOX, LMO4, ATF4, ACKR3, IGFBP4, TCEAL7, LAP3, FBN1, ETS2, NDUFA11, CCNL1, CTSB, CTSF, COL4A1, EGR3, ALDH1A1, C11orf96, PPIB, FAT1, ELN, EIF4A1, ITGA1, GBP2, DSP, IER5, GSTM5, SLC25A5, OGN, KRT8, HSPA2, DSEL, IFITM2, TNFRSF21, SLC20A1, GPNMB, ATP13A3, TSC22D2, GABARAPL1, GJA4, H2AX, SEMA4A, LIPA, GBP5, SEPTIN4, BHLHE40, NR4A3, TDO2, COL3A1, SFRP1, IGFBP5, MT-ND4, GREM1, LBH, ANXA1, PTPN1, ANGPTL4, PRELP, EIF3E, PKM, PCDH18, ITGBL1, ADH1B, PRKAR1A, MT-CO2, NR4A2, RPL18A, CH25H, FSTL3, RANBP1, DPT, PNRC1, COL8A1, MXRA8, TFPI2, SRGAP1, ISLR, PRDX6, CRYAB, CLEC11A, MT-ND2, SLC25A37, PALLD, GADD45A, INSIG1, KLF2, RPLP2, GBP1, CYP1B1, IGFBP7, LAPTM4A, TAC1, TNC, GNL3, DDIT3, MFGE8, LDHA, BEX3, HSP90B1, MMP10, GLIPR1, SLC16A3, TGFBR2, MPZL1, ENO1, GABARAP, PSMA7, SOX4, NCOR2, WFDC1, ARL4D, CD44, AKR1C1, NUPR1, RPS15, MYADM, DCN, TFPI, ADIRF, RPS2, CD99, S100A14, SRM, PLAGL1, RPS18, RPS6, RPL36AL, VKORC1, PLAAT3, CIRSR, RPL24, CHRDL1, BTG1, EFNB2, NRP2, MARCKSL1, CD55, BHLHE41, CD24, RPS25, SFRP2, DUSP2, RPS5, PRRG3, MTUS1, PABPC1, CALHM6, RASD1, BIRC3, PKIG, SEPTIN11, TNFSF13B, FAM241A, RACK1, H4C3, CST2, PSME2, CDKN2AIP, IER3, COL1A2, FAM162B, HSPH1, NREP, EIF5B, HTRA3, CCND1, DIO2, C12orf75, PPM1N, OLFML3, RAB31, RHOA, PA2G4, PDE4B, REEP5, RTL5, HIGD1B, RRAD, ARL6IP5, BRD2, DDX18, RPS28, PLAT, FHL1, ABCA9, PHLDA2, PSMB9, SERPINH1, H3-3A, PDLIM5, SGIP1, SPP1, CAVIN1, CDH11, GADD45G, GSTO1, MAGED2, TAGLN2, ENPP1, POMP, MMP1, PCDH9, PRNP, ECM1, ZNF331, NBL1, ADAMTS1, TNNT3, FNDC1, PIM3, XBP1, GAPDH, RPSA, RPL18, CALM1, CCNI, LMNA, H1-10, CXCL3, AHNAK, SLC12A8, SEMA3C, RPS23, C1S, PTGIS, TNFAIP6, ADK, HOPX, CFD, UBE2B, TUBA1B, TCEAL9, MMP3, CARHSP1, RPL36A, AVPR1A, TCF4, SEMA6A, AADAC, CFH, DDX21, MUCL1, RPS3, BASP1, CITED2, SDC2, SPRY1, PODN, ITGA10, IL1R1, SFPQ, LUM, YME1L1, SYNGR2, LRRC17, CREM, EPSTI1, PLAC9, MAFF, MT-ND6, CD68, CD36, HMGB1, MYH9, UGDH, FNIP2, TIMP3, ARL6IP1, DNAJB1, RASA2, NRN1, BGN, MARCKS, BST2, NDUFC2, ITGB1, EIF4E, TMSB10, TPI1, IRS2, RAMP2, STEAP4, TSPAN13, UBB, HMOX1, ACTG1, SEZ6L2, DDIT4, SERINC2, PTGS2, HSPG2, EIF1B, PIM1, DNAJA4, NDRG2, S100A11, BBLN, GGT5, IFI16, F3, DNAJB6, SDF2L1, C1orf56, ANKRD28, SYPL1, TINAGL1, TIMP2, MAF, APOD, MT-ATP6, RPS16, MMP9, PLCG2, FXYD1, MSX1, SULF1, SCN7A, PERP, FGL2, HBEGF, RPL10A, RPS10, ANXA2, FST, C17orf58, MTCH1, HNRNPU, HMGB2, PDGFRA, S100A16, TNFSF14, SET, CDO1, C1QA, CD52, TWIST2, KRT7, PDLIM4, PRMT1, TNFSF10, GPX3, TPM4, ERRFI1, TGIF1, STEAP1, LGALS1, RPL37, COTL1, ATP5MK, PPP1R10, ENPP2, ELF3, ITGA11, RSRP1, GALNT16, CCN1, RBBP8NL, TOMM7, HSD17B11, SLC29A1, FTH1, CCL19, PLEKHH2, CRISPLD2, BNIP3L, SYNPO2, CD9, SQSTM1, FUS, WARS1, IL18BP, DCX, NEU1, HNRNPDL, ELL2, TGFB1, KLK1, COL6A3, PFN1, ICAM4, MFAP4, SLC38A5, FKBP1A, HNRNPAB, NPM1, IFIT1, SRP14, TALDO1, EZR, ATP5MG, RPS7, HSPE1, ACTB, COL6A2, DUSP6, EGR1, TNFAIP2, PNISR, CRABP2, CCDC71L, C1QTNF3, CFL1, MT-ND4L, CDKN2A, CLK1, TGFBR3, RPL27A, CXCL8, RPL7, SOCS1, CCL2, RTN4, OLFM1, MXRA5, NFATC2, PRRX1, EIF3J, LYZ, GLA, DDX5, ITM2C, FSTL1, ALPL, DIRAS3, HSP90AB1, GLRX, TPM2, RBBP6, SPINT2, RUNX1T1, DEPP1, HTRA1, FBLN1, RPS17, PTMS, PDGFA, PIK3R1, FAM43A, ZNF503, TXNRD1, PDK4, KIAA1217, RGS16, TAF1D, PARP14, COL5A3, EPHX1, MEX3B, ACAN, CTSC, LAMA4, CPE, PLXDC1, CNN1, DNAJB9, PCOLCE2, RAP1B, IDO1, RPL41, PUM3, SRSF3, KLF10, PHLDA1, VIM, INTS6, MRPS6, TMEM158, SDCBP, JUN, KDELR2, RPS11, CRIP2, KRT15, SPARC, MAEA, ZYX, CTSK, CTHRC1, CLDN15, FMOD, COMP, SRSF7, IGF2, HES1, PRSS23, PTP4A3, CREB5, S100A6, FGF10, NFIA, NPPC, C1QBP, MT-CYB, ASNS, SVEP1, NME2, ID2, CYCS, TRIB1, NCALD, FOXS1, HSPB6, PRDM1, ENTPD1, PLPP3, CYB5A, CSRP1, COL15A1, ZBTB16, ERO1B, TMEM107, ZFP36, ATP1B3, LDB2, FTL, TXN, HSPA5, GBP4, CNN2, CD59, SLC2A3, IL33R, P4HB, IFI44L, ATP5PO, MMP11, NDUFB8, MMP14, HLA-DQA1, DUSP1, CRIP1, PPP1R12B, HAS1, RPL35, CCL20, RPS19, MLLT11, MAP1B, ADPRHL1, MT-CO3, RPS27A, LGALS3BP, THBS1, MYDGF, SEC61G, RPS9, WNT5A, SON, SLPI, ENPP6, LRRC15, HSP90AA1, PHACTR2, TNN, HLA-DPA1, MMP23B, LHFPL6, SELENOM, MFSD2A, UACA, SAT1, ACTN1, RPL23, ID1, CDKN2B, COL1A1, RBP1, COL5A1, RSAD2, ALX4, RCAN1, MX1, ELOC, FLNA, RBP5, SERF2, IGFBP2, RPS3A, CHCHD10, TPM1, EMILIN1, PIGR, RPL26, NME1, CCDC102B, DNAJA1, ARMCX1, ARL4A, COL18A1, MCAM, HSPA9, WNT2, COPS8, HSPB8, CXCL2, GAL, PLPP1, RAN, NOP53, NFKB1, BMP2, TIPARP, AZGP1, MGP, UBC, HLA-DRA, LEPR, ABCA10, CCDC85B, HSPA1A, RPLP0, CDKN2C, RPS8, ANTXR1, SEMA5A, KPNA2, RAB7A, EEF2, NPC2, GSN, RDH10, CRABP1, RGCC, NAMPT, RPL15, PXDC1, RPLP1, RPL22L1, ADCY3, CD63, TMEM100, RPL39, CD83, SCARA5, SLC40A1, THBS2, B4GALT1, SPHK1, LSP1, RBM8A, TNFRSF4, SDC1, PTPRN, ACTA2, SNAI2, MANF, SOD2, MMP16, FXYD3, MT-ATP8, MTHFD2, CLEC2B, BCAM, VEGFD, RPS12, TOP1, SERPINF1, CLEC3B, CCL28, CXCL10, RPL14, SASH1, CSF3, CD74, SH3KBP1, CLDN11, PDLIM7, NR2F1, RHOBTB3, AKAP12, HLA-DRB5, GAS6, TCTN3, SMS, GUCY1A1, TNFAIP3, GDF15, EDNRA, NUDT4, ASXL1, SLC25A4, FHL2, JUNB, MAP4K4, SNRPD1, PLK2, POSTN, TENT5A, TIMP1, EBNA1BP2, NOP16, MFAP5, SEC62, KRT18, HCFC1R1, EMP3, OLFML2A, TRA2B, COL4A2, ISG15, APOC1, COL10A1, CHI3L1, EMP1, CEBPB, PLSCR1, NEXN, HSPA6, SERBP1, MYLK, PLA2G2A, RPS29, TLE4, UGP2, H2AZ1, GPRC5A, RPL28, ITIH5, JUND, SPARCL1, LIMS1, MIDN, NACA, ELOB, CHRDL2, CEBPD, PLOD2, PPP1R14A, NNMT, CKS2, RSRC2, TYMP, SLC30A1, REL, MT1E, PLAAT4, STAT1, RARRES2, TPPP3, CLMP, NQO1, CALD1, TSC22D1, SELENOS, GPM6B, FMO1, SOD3, CTNNB1, HNRNPC, ZFAND2A, ACTG2, CD40, HIF1A, EGR2, RPL4, IFITM3, HEXIM1, RGS2, COL5A2, TACSTD2, IL7R, AARD, CTSS, UBE2D3, ATP2B1, PLIN2, TOB1, COL14A1, YPEL2, KRT23, HAX1, MMP2, CYSTM1, OAZ1, STEAP2, SOD1, IL11, SMOC2, IGSF10, CDC42SE1, ANGPT2, SLC7A11, PTGES, RPS27L, PDPN, GRP, PLTP, PENK, AEBP1, MT1X, IRF1, BLVRB, OLFM2, SERPING1, TMSB4X, S100A10, SERPINE2, SNU13, ANGPTL2, F10, LRP1, PTPRC, ABL2, ITGA5, NOP56, ATF3, RPL10, EIF4A2, CRTAP, APOLD1, LIF, RPL35A, CXCL6, CLU, ITPRIP, RYBP, COL6A1, NAF1, C7, CCDC80, CSTA, SLC4A7, ZBTB20, ANGPTL1, KCTD12, IFITM1, MEDAG, ARRDC3, INMT, GPX1, ENG, MT1M, MGST1, ATP6V0C, TPBG, MMP12, EVA1A, SH3BGRL3, IGF1, IGFBP3, RFLNB, RPS26, ID3, SPON1, CHCHD2, EGFL6, FILIP1L, KBTBD7, C4orf46, TXNIP, NID1, ARHGDIB, PI16, B2M, CHN1, XAF1, THAP2, PGRMC1, RPL6, PPIA, FXYD5, TERF1, INHBA, HBA2, ANXA5, VCAN, IL6, TGFB1I1, TGM2, RPL23A, RAMP1, ARID5B, MYC, RPS21, CST1, KLHL21, UPP1, VMP1, SOCS3, FN1, CLDN4, FMO2, CSRNP1, CILP, TUBB, ANKRD37, RPL29, ADAM12, LXN, MYL9, RPL17, FGFR1, BTG3, EIF5A, HAND2, SAA1, YBX1, VASN, NUCLEOLIN, RND3, RPS20, MRPL44, OSR1, MT1A, ASPN, MATN2, HSPA1B, RHOJ, BMP4, FOXP1, CAV1, ZNF703
Column: 12943_2025_2342_MOESM2_ESM.xlsx-Supplementary_Table_9-gene

Genes (29): BHLHE41, HOXA3, NR2F6, PATZ1, DLX4, VDR, SOX17, ZFP42, IRX3, LHX1, FOXA1, VAX2, FOXJ1, ETV6, NFE2L2, SOX10, HOXC10, FOXD2, BARX2, POU3F3, XBP1, IRX6, KLF5, LMX1B, GRHL1, NR2E3, USF2, SP1, SP2
Column: 12943_2025_2342_MOESM2_ESM.xlsx-Supplementary_Table_10-Unnamed_1

Genes (162): HES4, ZNF692, AHDC1, ZNF704, SOX10, SOX8, ZNF135, NCOA1, ZNF112, FOXO3, ZNF324, ZNF219, FOXD4L1, SNAPC2, NFAT5, KMT2B, ZKSCAN3, SOX4, KDM5B, CEBPB, VAX2, ZNF263, NACC2, ZNF574, BARX2, HOXC13, ZXDC, ZFP90, ZNF516, TET1, ZNF653, SIM2, ZNF212, HIC2, ZNF292, YBX2, ZFP14, FIZ1, IRF6, ZNF3, ZNF385C, OVOL2, ZNF771, ZNF830, NFIC, ZNF20, ZNF628, ZNF514, ZNF251, DLX1, ZNF76, SCMH1, SOX13, ZBTB9, NPAS2, ZNF607, ZNF334, ZBED4, CBX2, BCL6, FOXK1, ZNF558, HOXC9, ZNF605, GRHL2, DLX3, CREB3L2, PBX1, DLX5, ZNF471, ZBTB7C, GLI4, THAP7, ZNF512B, HOXA3, ZSCAN21, TFAP2A, ZNF529, ZNF358, SIX5, CIC, BCL11A, ZNF234, FOXO4, ZNF667, TFAP2C, TRERF1, FOXC2, NPAS1, CENPT, PKNOX1, CAMTA1, HOXD3, CUX1, ZNF827, ETV5, GMEB2, MNT, NFIX, ZNF821, ZNF142, TCF20, ZSCAN31, NRF1, ZNF784, ZNF408, FOXC1, PCGF2, IRX3, MXD3, ZNF417, ZNF133, TEAD2, TCF7L1, THAP4, ETV3, HSF4, TCF7L2, EN1, GATAD2B, ZNF462, ZFPM1, ETV4, HES6, NFIB, ZNF541, HOXC10, OTX1, ZNF362, ZNF789, TBX1, ZFP37, TFAP2B, GTF2IRD1, IRX2, FOSL1, ZNF585A, ZNF579, CASZ1, FOXP4, ZNF618, ZNF74, SIX3, VEZF1, GLI3, ZFHX2, ONECUT2, HMG20B, ANKZF1, ZFTA, ZNF260, TBX3, ZNF432, SALL4, ZNF500, ZNF519, ZNF469, TERF1, OSR1, HES1, ESRRG, ZNF148
Column: 12943_2025_2342_MOESM2_ESM.xlsx-Supplementary_Table_10-Unnamed_11; 12943_2025_2342_MOESM2_ESM.xlsx-Supplementary_Table_10-Unnamed_12

Genes (66): DDIT3, RBBP5, TFAP2C, NKX1-2, KLF13, BCL6, ZEB1, NR2F6, BPTF, EGR4, CHURC1, SOX10, ELF1, SRF, ZFHX3, RAD21, NFKB1, TFAP2A, IRF1, RXRB, IRF9, SIX3, FOXC1, SOX8, KDM5A, PBX1, PHF8, CEBPZ, CUX1, VAX2, CD59, E2F3, STAT1, ATF6B, NFE2L3, TBL1XR1, STAT5B, IRX2, SOX6, ELF5, TRPS1, EP300, PML, FOXP4, ZNF358, FOXO3, TCF7L2, STAT5A, BCL11A, CREB5, NFAT5, GATA3, MEF2A, TP53, MYBL1, ZNF467, BARX2, SOX4, DEAF1, TCF7L1, STAT2, CREB3L2, RXRA, IRF7, ETS1, SMARCC1
Column: 12943_2025_2342_MOESM2_ESM.xlsx-Supplementary_Table_10-Unnamed_14

Paper: PMC12070678
